Paper: PMC6418363
Gene lists read by software from the paper's tables and supplementary files (Rummagene). Names were converted to human gene symbols, whatever the organism studied; row order is not kept.

Column: MGG3-7-na-s003.xlsx-Annovar_Intervar_annotations-Unnamed_6; MGG3-7-na-s003.xlsx-Annovar_Intervar_annotations-Unnamed_72
Caption: the quality of the reads for all individuals are provided in Supporting Information Data **S1**  Click here for additional data file
Genes (8): EGF RECQL4 SDHA MEN1 TGFB2 TRIB3 PARP1 TRAP1

Column: MGG3-7-na-s003.xlsx-Father-Gene
Caption: the quality of the reads for all individuals are provided in Supporting Information Data **S1**  Click here for additional data file
Genes (6): PARP1 SDHA MEN1 TGFB2 RECQL4 EGF

Column: MGG3-7-na-s003.xlsx-Proband-Gene
Caption: the quality of the reads for all individuals are provided in Supporting Information Data **S1**  Click here for additional data file
Genes (5): EGF SDHA PARP1 RECQL4 TGFB2

Column: MGG3-7-na-s003.xlsx-Affected_brother-Gene
Caption: the quality of the reads for all individuals are provided in Supporting Information Data **S1**  Click here for additional data file
Genes (6): RECQL4 MEN1 TGFB2 SDHA TRIB3 PARP1
